Source: Rummagene, which extracts columns of genes from supplementary tables. Genes are given as human symbols even where the study used another organism, and not in the table's order.

Genes (27): ACAD8, ATR, AXL, CASP8, FXR1, GUSB, HMGCR, INTS13, KARS1, MACROH2A1, MAP3K3, MED15, MR1, NSUN2, PABPC4, PPHLN1, PTBP1, RIPK2, SETD4, SETX, SINHCAF, SLC35H1, SRP19, STRAP, TMEM131, USP25, ZRANB2
Column: pgen.1006384.s026.xls-S7-Gene_Name
Caption: Splicing alterations were measured by quantitative PCR on reverse-transcribed cDNA (RT-qPCR), using isoform-specific primers (**S7 Table**)  List of primer sequences used for examining splicing alterations.The columns “Gene Name”, “Coordinates” and “Type” are defined the same way as those in S1 Table. The “short” isoforms refer to those with skipping of cassette exon or selection of an intron-distal 3′ splice site. The “long” isoforms refer to those with increased inclusion of cassette exon or selection of an intron-proximal 3′ splice site.(XLS)  Click here for additional data file

Genes (2397): ABCA2, ABCA4, ABCA7, ABCB6, ABCD4, ABHD18, ABHD5, ABI1, ABLIM1, ABRAXAS1, ABTB1, ABTB2, ACAA1, ACAD10, ACAD11, ACAD8, ACAD9, ACADVL, ACAP3, ACBD6, ACCS, ACD, ACER3, ACIN1, ACOT8, ACOX1, ACSF3, ACSM3, ACTR3B, ACYP2, ADA, ADAM28, ADCK5, ADCY3, ADD3, ADGRE5, ADGRF1, ADGRG6, ADGRL1, ADIRF, ADPGK, ADPRM, AEBP2, AEN, AFAP1, AFDN, AFF4, AFMID, AGAP1, AGAP3, AGAP4, AGBL5, AGO1, AHCYL2, AHI1, AHNAK, AK2, AK9, AKAP10, AKAP11, AKAP8, AKAP8L, AKAP9, ALDOC, ALG11, ALG1L2, ALG8, ALKBH2, ALPK1, ALS2CL, AMBRA1, AMMECR1L, AMPD2, ANAPC10, ANAPC11, ANAPC16, ANAPC2, ANAPC4, ANAPC5, ANAPC7, ANGEL1, ANKDD1B, ANKH, ANKHD1, ANKLE2, ANKMY1, ANKMY2, ANKRD10, ANKRD13B, ANKRD13C, ANKRD13D, ANKRD18A, ANKRD29, ANKRD36, ANKRD36C, ANKRD52, ANKRD54, ANKRD6, ANKS6, ANKZF1, ANLN, ANO8, ANO9, ANTXR2, ANXA2, ANXA9, AOPEP, AP1G1, AP1G2, AP2M1, AP3S2, APAF1, APBB2, APBB3, APH1A, APOO, APP, ARAF, ARFGAP2, ARFIP2, ARG2, ARGLU1, ARHGAP11A, ARHGAP12, ARHGAP26, ARHGAP30, ARHGAP33, ARHGAP40, ARHGAP5, ARHGAP8, ARHGEF18, ARHGEF5, ARHGEF7, ARID1A, ARID3A, ARID3B, ARID4A, ARIH2, ARK2N, ARL13B, ARL14EP, ARL16, ARL4A, ARL6, ARMC3, ARMH4, ARNT, ARPP19, ARVCF, ASAH1, ASB8, ASH1L, ASIC1, ASPM, ASXL2, ATAD2B, ATAD3B, ATAD5, ATAT1, ATF5, ATF7, ATG13, ATG16L1, ATG16L2, ATG4B, ATG4D, ATG9A, ATG9B, ATL3, ATP10A, ATP10D, ATP11A, ATP11B, ATP23, ATP2C1, ATP2C2, ATP6V0A2, ATPSCKMT, ATR, ATRIP, ATRX, ATXN2, ATXN2L, ATXN3, AUH, AURKB, AVIL, AXIN1, AXL, B3GALNT2, BABAM1, BACE1, BAG6, BAP1, BAZ1A, BAZ2B, BBIP1, BBOF1, BBS4, BBX, BCAM, BCAS3, BCCIP, BCKDHB, BCL11A, BCL2L11, BCL2L2, BCLAF1, BCOR, BCS1L, BDH1, BDH2, BET1, BICD1, BICDL2, BICRA, BIRC5, BIRC6, BLNK, BLOC1S6, BMAL2, BMF, BMPR1A, BNIP2, BOD1L1, BOLA1, BOLA2B, BOLA3, BORA, BORCS8, BPNT2, BPTF, BRAF, BRAT1, BRD1, BRD9, BRF1, BRPF3, BRWD1, BSCL2, BSDC1, BTBD10, BTN3A2, BTN3A3, BUB3, BYSL, C10orf88, C14orf39, C14orf93, C15orf40, C15orf61, C1GALT1, C1QTNF6, C1orf116, C1orf174, C20orf96, C21orf58, C22orf23, C22orf39, C2CD2, C2CD2L, C2CD5, C4BPB, C4orf33, C5orf22, C5orf24, C5orf34, C6orf132, C6orf141, C9orf85, CAAP1, CACTIN, CAD, CADPS2, CALCOCO1, CALU, CAMK1, CAMK2G, CAMKK2, CAMLG, CANT1, CAPN10, CAPN12, CAPN15, CAPN7, CAPN8, CAPRIN2, CARD11, CARD8, CARF, CARS1, CASK, CASP3, CASP8, CBARP, CBFA2T2, CBFB, CBX4, CBY1, CCAR1, CCDC106, CCDC120, CCDC122, CCDC125, CCDC138, CCDC14, CCDC150, CCDC159, CCDC18, CCDC180, CCDC191, CCDC24, CCDC28B, CCDC40, CCDC66, CCDC74A, CCDC77, CCDC78, CCDC82, CCDC88A, CCDC97, CCNDBP1, CCNF, CCNL1, CCR6, CCSER1, CD163L1, CD274, CD44, CD47, CD55, CD59, CDAN1, CDC16, CDC27, CDC42BPA, CDC42BPB, CDC42BPG, CDC42SE1, CDC45, CDC7, CDCA7, CDCA8, CDH24, CDK10, CDK11A, CDK11B, CDK17, CDK19, CDK5RAP3, CDK8, CDKL1, CDV3, CEACAM1, CEACAM19, CELF1, CENATAC, CENPE, CENPL, CENPO, CENPQ, CENPT, CENPX, CEP152, CEP164, CEP170, CEP20, CEP250, CEP295, CEP350, CEP43, CEP44, CEP57, CEP57L1, CEP63, CEP70, CEP72, CEP78, CEP83, CEP95, CES2, CES3, CFAP119, CFAP126, CFAP410, CFLAR, CHAF1A, CHCHD4, CHCHD7, CHD1, CHD2, CHD3, CHD8, CHD9, CHEK1, CHERP, CHKA, CHKB, CHORDC1, CHPT1, CHRNA5, CHTF18, CHTF8, CIMAP1B, CINP, CIP2A, CIRBP, CKB, CKLF, CKMT1B, CLCN2, CLDN15, CLDN7, CLEC16A, CLINT1, CLK4, CLN5, CMC1, CMTM4, CNDP2, CNIH1, CNKSR1, CNN2, CNOT2, CNOT7, CNOT8, CNTRL, COBL, COG3, COG5, COL17A1, COMMD2, COMMD3, COP1, COPE, COPS2, COPS5, COPS7B, COQ4, COQ6, CORO7, COX11, COX16, COX20, CPAP, CPLANE1, CPNE1, CPNE7, CPS1, CPSF7, CPT1B, CRACR2B, CRAMP1, CREB3L4, CREBZF, CRELD1, CRHR1, CRIM1, CRIP2, CRLF3, CROCC, CRTC1, CRTC3, CRYBG3, CRYZ, CSNK2A2, CSPP1, CSTPP1, CTC1, CTDP1, CTNNAL1, CTNNB1, CTNND1, CTSC, CTSL, CUEDC1, CUL7, CWF19L1, CWF19L2, CXXC1, CXXC5, CYB561D2, CYBC1, CYLD, CYP2R1, CYP4V2, CYRIB, CYSRT1, DAB2IP, DAGLB, DALRD3, DAPK1, DAPK2, DAZAP1, DBP, DCAF1, DCAF10, DCAF17, DCAF8, DCLRE1C, DCP2, DCTN2, DCUN1D3, DCUN1D4, DCUN1D5, DDHD2, DDIT3, DDX17, DDX19A, DDX39B, DDX3Y, DDX41, DDX42, DDX43, DDX5, DDX55, DDX59, DDX60L, DECR2, DEF8, DELE1, DENND10, DENND2C, DENND3, DENND4A, DENND4B, DENND5A, DENND6B, DEPDC1, DEPDC5, DERL2, DERL3, DESI2, DGCR6, DGKA, DGKD, DGKE, DGKZ, DGLUCY, DHDH, DHRS1, DHRS4, DHRS4L2, DHRSX, DHX15, DHX33, DHX37, DHX57, DHX58, DIAPH1, DIP2A, DLST, DMAP1, DMKN, DMTF1, DMXL1, DNAH11, DNAH14, DNAH2, DNAH5, DNAI4, DNAJC11, DNAJC14, DNAJC19, DNAJC2, DNAJC22, DNAJC24, DNAJC25, DNAJC4, DNAJC5, DNASE1, DNMT3A, DOCK9, DOK4, DONSON, DPH3, DPP3, DPP9, DRC12, DRC4, DRG2, DROSHA, DSP, DST, DTNB, DTNBP1, DTX2, DTX3, DUS1L, DUSP12, DUSP18, DUSP22, DUSP8, DVL1, DVL3, DXO, DYNC1LI2, DYNC2I1, DYNLRB1, DYRK1B, DZIP3, E4F1, EBPL, ECHDC2, ECT2, EDEM1, EDEM2, EDRF1, EEF1D, EEF2KMT, EFCAB14, EFNA4, EGF, EGFL8, EIF2B4, EIF4A2, EIF4E2, EIF4EBP3, EIPR1, ELAC2, ELK1, ELK4, ELL3, ELMO3, ELMOD3, ELOC, ELOVL1, ELOVL6, ELP1, ELP5, EME1, EME2, EML2, EML3, EMSY, ENAH, ENDOG, ENDOV, ENG, ENGASE, ENKD1, ENTPD3, ENTPD4, ENTPD5, ENTPD6, ENTR1, EOGT, EOLA2, EP300, EPB41, EPB41L1, EPB41L2, EPG5, EPHA10, EPHX1, EPN3, EPS8L2, ERAL1, ERBIN, ERCC6, ERI2, ERICH2, ERP29, ESPL1, ESRP1, ESYT2, ETV6, EXO1, EXOC1, EXOC3, EXOC6B, EXOC7, EXOSC2, EYA3, EZH2, F11R, F3, FAAH, FAAH2, FABP6, FAHD2A, FAHD2B, FAM107B, FAM149B1, FAM153A, FAM174A, FAM184A, FAM193B, FAM199X, FAM20A, FAM219B, FAM221A, FAM228B, FAM3A, FAM50B, FAM76B, FAM91A1, FANCA, FANCC, FANCD2, FANCG, FANCI, FANCL, FANK1, FARP2, FASTKD1, FAT2, FAXDC2, FBF1, FBH1, FBLIM1, FBXL4, FBXL5, FBXL8, FBXO34, FBXO7, FBXO9, FBXW11, FCGRT, FCHSD1, FCHSD2, FCSK, FDFT1, FDPS, FDXACB1, FGD1, FGD6, FGFR1OP2, FGFRL1, FHIP1B, FHIP2A, FHIP2B, FHL2, FIP1L1, FIRRM, FIZ1, FKBP15, FKBP7, FLCN, FLNA, FLT3LG, FLVCR1, FMR1, FN1, FNBP4, FNIP2, FNTA, FNTB, FOCAD, FOXK1, FOXRED2, FRAS1, FSAF1, FSTL3, FTSJ1, FUBP1, FUS, FXN, FXR1, FXR2, FYRD1, G2E3, G3BP2, GAB1, GABPB2, GALNT10, GALNT11, GALNT7, GALT, GANC, GAPVD1, GATAD2A, GBA2, GCFC2, GCNT1, GDAP2, GDE1, GDPD3, GEMIN8, GGA3, GGCT, GGT7, GID4, GIGYF1, GIPC1, GIT2, GKAP1, GLB1L, GLB1L3, GLE1, GLI4, GLIPR1, GLIS3, GLMN, GLS2, GLT8D1, GNAS, GNB1L, GOLGA2, GOLGA8B, GOLGB1, GOLM2, GOLT1A, GON4L, GORAB, GPATCH4, GPBP1L1, GPCPD1, GPR137, GPR137B, GPR35, GPS2, GPSM1, GRB14, GRHL1, GRTP1, GSAP, GSDMB, GSE1, GSTT2, GSTZ1, GTF2H1, GTF2H2, GTF2IRD2, GTF3C1, GTF3C2, GTPBP1, GTPBP10, GTPBP2, GTPBP3, GUCD1, GUF1, GULP1, GUSB, GXYLT2, H3-3A, HACD1, HAGHL, HAPLN3, HAPSTR1, HAUS5, HAUS7, HCFC2, HCN2, HDAC10, HDAC4, HDAC5, HDAC7, HDIP1, HECTD1, HELZ, HEMK1, HERC1, HERC2, HERC4, HERPUD2, HES4, HEXD, HFE, HIBCH, HIPK2, HLA-F, HLTF, HMBOX1, HMGCS1, HMGN2, HMGN3, HMGXB3, HNF4G, HNMT, HNRNPA1, HNRNPC, HNRNPDL, HNRNPH1, HOOK3, HPS1, HPS3, HPS5, HRAS, HROB, HSBP1L1, HSD3B7, HSF1, HSF4, HSH2D, HTATSF1, HTT, HUS1, HUWE1, HYAL3, HYI, ICAM2, ICAM5, IDH3B, IFI16, IFI27, IFI27L1, IFI44, IFI44L, IFNAR2, IFT122, IFT140, IFT172, IFT20, IFT27, IFT38, IFT88, IGHMBP2, IGSF8, IKZF5, IL10RB, IL11RA, IL17RC, IL17RE, IL18BP, IL36R, ILDR1, ILF3, ILK, IMMT, IMPA1, INCENP, INO80C, INO80E, INPP1, INPP5E, INPP5F, INPPL1, INTS12, INTS13, INTS14, INTS15, INTS2, INTS3, INTS7, IP6K2, IPO8, IPO9, IQCB1, IQGAP3, IRAK4, IRF7, IRF9, IRX6, ISOC2, ISYNA1, ITCH, ITFG2, ITGA7, ITGB3BP, ITPA, ITPRID2, ITSN2, IZUMO4, JADE1, JMJD7, JMJD7-PLA2G4B, JMJD8, KANSL2, KANSL3, KARS1, KAT2A, KATNBL1, KATNIP, KAZALD1, KBTBD2, KCNQ3, KCNQ5, KCTD13, KCTD20, KDM1B, KDM3A, KDM4C, KDM6A, KHDC4, KIAA1191, KIAA1217, KIF13A, KIF16B, KIF18B, KIF21A, KIF23, KIF3A, KIF7, KIRREL1, KITLG, KIZ, KLC1, KLC3, KLC4, KLHL12, KLHL17, KLHL18, KLHL2, KLHL21, KLHL22, KLHL42, KMT2A, KMT2C, KMT2D, KMT5B, KMT5C, KNDC1, KPNA1, KPNA7, KRI1, KRT16, KRT86, L2HGDH, L3HYPDH, L3MBTL2, L3MBTL3, LACTB, LAMA5, LAMB2, LARGE2, LBHD1, LCN12, LDAF1, LDAH, LENG8, LETMD1, LGALS9, LIAS, LIMCH1, LIN54, LIPE, LIPT1, LMNTD2, LMO3, LMO7, LMTK3, LONP2, LOXL4, LPCAT3, LPCAT4, LPIN2, LPIN3, LRCH4, LRP11, LRRC14, LRRC27, LRRC34, LRRC37A3, LRRC37B, LRRCC1, LRRFIP2, LRRK1, LRRN1, LRWD1, LSM14A, LSM14B, LTBP3, LTBP4, LTBR, LUC7L, LUC7L3, LY6G5B, LY6K, LYN, MACF1, MACROD1, MACROH2A1, MAGI3, MAGOHB, MAN2B2, MAN2C1, MANBA, MAP3K10, MAP3K12, MAP3K14, MAP3K4, MAP3K6, MAP4K4, MAP4K5, MAPK12, MAPK14, MAPK1IP1L, MAPK3, MAPK6, MAPK8, MAPKAP1, MAPKBP1, MARCHF8, MARK2, MARK3, MARS1, MAST3, MASTL, MAT2A, MATR3, MAU2, MAX, MBD1, MBD4, MBNL1, MBNL2, MBOAT2, MCEE, MCIDAS, MCM3, MCM3AP, MCM9, MCOLN1, MCTP2, MCUR1, MDC1, MEAK7, MED10, MED11, MED14, MED22, MED24, MEF2D, MEGF8, MEGF9, MELK, MELTF, MERTK, METAP1D, METTL14, METTL15, METTL17, METTL23, METTL25B, METTL26, METTL3, METTL6, METTL8, MFF, MFGE8, MFSD2B, MGRN1, MGST3, MICAL1, MICAL2, MICALL1, MICALL2, MID1, MIF4GD, MIGA1, MIGA2, MIMS1, MINDY1, MIPOL1, MIS18BP1, MISP3, MITD1, MIX23, MKI67, MKNK2, MKRN2, MKRN3, MKS1, MLF1, MLH3, MLLT10, MLPH, MMP17, MMP24, MOK, MORF4L2, MOV10, MPC1, MPDU1, MPHOSPH9, MPP1, MPPE1, MPV17, MR1, MRFAP1L1, MRNIP, MROH1, MROH6, MRPL33, MRPL55, MRPS10, MRPS18C, MRPS24, MRPS31, MRPS33, MRS2, MSH5, MSI2, MSL3, MST1, MST1R, MSTO1, MTA3, MTBP, MTCL1, MTCL3, MTCP1, MTERF3, MTF2, MTFMT, MTFR1, MTFR2, MTHFD1, MTHFR, MTHFSD, MTIF3, MTMR1, MTMR11, MTNAP1, MTRES1, MTRF1, MTRR, MTSS2, MUC1, MUC16, MUTYH, MVB12A, MXD4, MYBPH, MYCBP2, MYNN, MYO15B, MYO1B, MYO5A, MYO5C, MYO6, MYOF, MZF1, N4BP2L2, NAA16, NAAA, NAB2, NADK2, NAGK, NAGLU, NAP1L1, NAPB, NAPRT, NASP, NAV1, NAXD, NBAS, NBEAL2, NBPF1, NCAPG2, NCBP3, NCF2, NCKAP5L, NCOR1, NCOR2, NDC1, NDEL1, NDOR1, NDRG4, NDST1, NDUFA3, NDUFAF6, NECAB3, NEDD4L, NEIL1, NEK11, NEK3, NEK8, NEMP1, NETO2, NEURL4, NF1, NFATC1, NFATC2IP, NFE2L1, NFIA, NFKB2, NFKBIB, NFKBID, NFRKB, NFS1, NFYA, NFYB, NGDN, NGLY1, NHEJ1, NHLRC2, NICN1, NIN, NIPA2, NIPAL2, NIPAL3, NIPBL, NISCH, NLK, NLRC5, NME5, NMRK1, NOAZFP, NOCT, NOD1, NOL4L, NOL8, NOS3, NOSIP, NPHP3, NPHP4, NPIPA1, NPIPB12, NPIPB13, NPIPB4, NPIPB5, NPRL3, NQO2, NR1H3, NR2C1, NR2C2, NRBP2, NRIP1, NRM, NRP2, NSD1, NSD3, NSMCE1, NSMCE2, NSMF, NSUN5, NSUN6, NSUN7, NT5C3A, NT5E, NTAQ1, NTPCR, NUCB2, NUDT15, NUDT17, NUF2, NUP153, NUP214, NUP54, NUP58, NUP62, NUP62CL, NUP98, NUSAP1, NXF1, OAF, OAS1, OBSCN, OBSL1, OCEL1, ODF2L, OFD1, OGA, OGFOD3, OGG1, OGT, OIP5, OMA1, OPA1, OPN3, OPTN, ORAI3, ORC6, ORMDL1, OSBPL3, OSBPL7, OSGEP, OSGEPL1, OSTM1, OTUD4, OXCT1, OXLD1, OXR1, OXSM, P2RY6, P4HA1, P4HA2, PABIR2, PABPC1L, PABPC4, PABPN1, PACRGL, PACS2, PAK4, PALS1, PAN2, PAN3, PAPOLA, PARD3, PARP6, PARP8, PARPBP, PASK, PAWR, PAXBP1, PAXX, PBX2, PCBD2, PCBP4, PCDHA12, PCDHAC2, PCDHGB2, PCED1A, PCED1B, PCGF1, PCGF3, PCK2, PCM1, PCNT, PCNX2, PCNX4, PCSK4, PCYOX1L, PCYT2, PDCD10, PDCD2, PDCD6, PDGFRA, PDK1, PDLIM2, PDP2, PDPR, PER1, PEX1, PEX7, PFAS, PFDN6, PFN2, PFN4, PGAP2, PGGHG, PGS1, PHACTR4, PHAF1, PHC1, PHC2, PHF10, PHF11, PHF19, PHF20L1, PHF21A, PHF6, PHIP, PHKA1, PHKA2, PHKG2, PHYHD1, PHYKPL, PI4KB, PIAS3, PICALM, PICK1, PIDD1, PIERCE1, PIGA, PIGC, PIGF, PIGG, PIGN, PIGO, PIGP, PIGQ, PIH1D2, PIK3R1, PILRB, PINX1, PIP4P1, PIP5KL1, PITPNA, PKD1, PKN2, PLA2G12A, PLAA, PLAGL1, PLCD4, PLD3, PLEK2, PLEKHA6, PLEKHA7, PLEKHG2, PLEKHG4, PLEKHM2, PLK3, PLPP5, PLSCR1, PLSCR3, PLSCR4, PLXNB2, PLXNB3, PML, PNISR, PNKP, POC1A, POFUT1, POFUT2, POGK, POGLUT1, POLB, POLE2, POLG, POLG2, POLM, POLR3C, POLR3G, POMT2, POMZP3, PON2, POU2AF3, PPARG, PPAT, PPCDC, PPFIA1, PPFIBP1, PPHLN1, PPIE, PPIL2, PPIL3, PPIP5K1, PPIP5K2, PPM1K, PPOX, PPP1R12A, PPP1R12B, PPP1R12C, PPP1R18, PPP1R26, PPP1R7, PPP1R9A, PPP2R3B, PPP2R5B, PPP3CB, PPP4R1, PPP4R3A, PPP6R3, PPWD1, PRELID3A, PREPL, PRH1, PRKCSH, PRKDC, PRKX, PRMT7, PRODH, PROM2, PROSER1, PRP4K, PRPF18, PRPF39, PRPF40A, PRPF40B, PRPF8, PRR15L, PRR3, PRR5, PRR5-ARHGAP8, PRRC2C, PRRG2, PRSS12, PRSS16, PRTFDC1, PRUNE1, PRXL2C, PSAP, PSD4, PSMB7, PSMC3IP, PSME2, PSMG1, PSMG4, PSORS1C1, PSPC1, PSPH, PSTK, PTAR1, PTBP1, PTGES3L-AARSD1, PTGR2, PTK6, PTPN13, PTPN18, PTPN21, PTPN22, PTPRE, PTPRG, PTPRH, PTPRM, PTPRU, PUM1, PUM2, PUS10, PUS7L, PVR, PWWP3A, PYROXD1, PYROXD2, QDPR, QKI, QTGAL, R3HDM1, RAB11FIP1, RAB11FIP3, RAB6A, RABEP1, RABGAP1L, RABGGTA, RABGGTB, RABL2A, RABL3, RAD21, RAD50, RAD51AP1, RAD51C, RAD54L, RAD9A, RALGAPA1, RALGAPB, RALGDS, RANBP17, RANBP2, RAP1B, RAP1GDS1, RAPGEF2, RASAL1, RASGRF1, RBBP6, RBBP8, RBIS, RBM12, RBM14-RBM4, RBM17, RBM23, RBM25, RBM26, RBM27, RBM33, RBM39, RBM41, RBM42, RBM43, RBM5, RBMS3, RBSN, RC3H2, RCBTB1, RCC1, RCCD1, RCE1, RCOR3, RDH5, RECQL, RECQL4, RECQL5, RELCH, RELL2, RELT, REPIN1, REPS1, REV3L, REXO5, RFC4, RFC5, RFFL, RFNG, RFX1, RGL3, RGPD5, RGS17, RGS3, RHBDD1, RHBDD2, RHBDD3, RHBDF1, RHOA, RHPN1, RIBC1, RIF1, RINL, RIPK2, RIPK3, RMC1, RND3, RNF111, RNF123, RNF13, RNF135, RNF144B, RNF146, RNF167, RNF19A, RNF212, RNF216, RNF217, RNF24, RNF32, RNF39, RNF43, RNF44, RNF8, RNFT1, RO60, ROGDI, ROS1, RPAIN, RPAP1, RPE, RPGRIP1L, RPL22L1, RPL26L1, RPL7L1, RPP14, RPP30, RPP38, RPRD2, RPS24, RPS6KA3, RPS6KB1, RPUSD1, RRBP1, RRN3, RSL1D1, RSRP1, RTKN2, RTL10, RUBCN, RUFY1, RUFY3, RUNDC1, RUNX1, RUSC1, RWDD1, RWDD2A, RWDD2B, RXRB, S100A13, SAC3D1, SACK1G, SAFB2, SAMD10, SAMD12, SANBR, SAP30BP, SARM1, SART3, SAT1, SAT2, SAXO6, SBNO2, SCEL, SCG5, SCHIP1, SCLY, SCNN1D, SCOC, SCRN2, SCYL3, SDC1, SDCCAG8, SDR39U1, SDR42E1, SDSL, SEC22A, SEC22C, SEC31A, SEC31B, SECISBP2, SECISBP2L, SELENBP1, SELENOI, SELENOO, SEMA4B, SEMA4C, SEMA4F, SENP1, SENP6, SENP7, SERGEF, SERPINB6, SETD4, SETD5, SETD6, SETX, SFI1, SFXN3, SFXN5, SGCB, SGCE, SGF29, SGK3, SGSM2, SGSM3, SH2D4A, SH3BP2, SH3BP5, SH3D19, SH3GLB2, SHLD1, SHOC1, SHPRH, SIDT1, SIDT2, SIGIRR, SIN3B, SINHCAF, SIPA1L1, SIPA1L3, SIRAL2, SIRT6, SIX4, SIX5, SKIC2, SLAMF7, SLC11A2, SLC12A4, SLC16A13, SLC16A4, SLC16A5, SLC16A9, SLC19A1, SLC1A1, SLC20A1, SLC22A31, SLC22A5, SLC23A2, SLC23A3, SLC25A14, SLC25A15, SLC25A21, SLC25A26, SLC25A37, SLC25A38, SLC25A4, SLC25A40, SLC27A3, SLC29A2, SLC2A12, SLC2A8, SLC30A6, SLC30A7, SLC33A1, SLC35A1, SLC35A2, SLC35A3, SLC35A5, SLC35D2, SLC35F6, SLC36A4, SLC37A4, SLC38A6, SLC38A9, SLC39A7, SLC44A3, SLC46A1, SLC4A8, SLC52A3, SLC5A3, SLC60A1, SLC66A3, SLC67A2, SLC6A6, SLC75A1, SLC9D1, SLCO4A1, SLF1, SLF2, SLMAP, SLTM, SLX4, SMARCA1, SMARCA2, SMARCD3, SMC5, SMCR8, SMIM7, SMPD2, SMTN, SNAP25, SNAPC3, SNAPC5, SNED1, SNRNP48, SNRNP70, SNRPE, SNTB2, SNX11, SNX16, SOCS4, SP100, SP110, SP2, SPAG4, SPAG5, SPAG7, SPAG9, SPATA2L, SPATA6L, SPATA7, SPATS2L, SPDL1, SPECC1L, SPEF2, SPG7, SPICE1, SPINDOC, SPINK2, SPINT1, SPIRE1, SPOP, SPOPL, SPOUT1, SPPL2A, SPPL2B, SPRED2, SPSB2, SPTLC1, SREBF1, SREK1, SRGAP2B, SRP19, SRP9, SRPK2, SRPX2, SRR, SRRT, SRSF1, SRSF10, SRSF2, SRSF5, SRSF6, SRSF7, SS18, SS18L1, SSBP3, SSBP4, SSH1, ST6GALNAC1, ST7, ST7L, STAG2, STAMBP, STAP2, STARD3, STAT1, STAT2, STAU2, STEAP2, STEAP3, STEAP4, STIL, STK16, STK17A, STK36, STRA6, STRADA, STRBP, STRN3, STUB1, STX3, STXBP1, SUCO, SUGP1, SUGP2, SULT1A3, SULT1A4, SUMF1, SUN1, SUN2, SUOX, SUPT5H, SUPT7L, SUPV3L1, SUV39H1, SUV39H2, SWAP70, SWI5, SYDE2, SYK, SYNE1, SYNJ2, SYT12, SYTL1, SYTL2, SYTL3, TAB3, TAF1, TAF11, TAF1A, TAF1D, TAF2, TAF6L, TAF8, TAGLN, TAMM41, TAOK1, TAOK3, TAPBP, TARBP1, TARBP2, TARS2, TASOR, TASOR2, TATDN1, TBC1D10B, TBC1D14, TBC1D15, TBC1D22B, TBC1D31, TBC1D4, TBC1D5, TBCCD1, TBCEL, TBCK, TBP, TC2N, TCAIM, TCEA2, TCEA3, TCERG1, TCF12, TCF20, TCF3, TCIRG1, TCP11L2, TCTN1, TDP1, TEAD1, TEAD2, TEAD3, TEC, TEDC1, TENT2, TENT4A, TEP1, TERF1, TERF2, TESK1, TESMIN, TEX261, TEX264, TEX30, TEX9, TFIP11, TFPI, TGFB1I1, TGFBR3L, TGIF2-RAB5IF, THAP10, THBS3, THEM4, THNSL2, THOC2, THOC5, THUMPD1, THYN1, TIA1, TIAL1, TICAM2, TIMM8B, TIMM9, TINAGL1, TJAP1, TLE1, TLE2, TM2D1, TM2D2, TM2D3, TMC6, TMCO4, TMCO6, TMEM106C, TMEM107, TMEM11, TMEM116, TMEM126B, TMEM131, TMEM156, TMEM161B, TMEM175, TMEM184A, TMEM219, TMEM231, TMEM234, TMEM260, TMEM267, TMEM39A, TMEM39B, TMEM41B, TMEM45A, TMEM50B, TMEM62, TMEM80, TMEM87A, TMEM8B, TMEM91, TMEM94, TMTC4, TNFAIP2, TNFAIP3, TNFRSF10C, TNFRSF14, TNFRSF25, TNFSF12-TNFSF13, TNFSF13, TNK1, TNKS, TNPO2, TNS2, TNS3, TOB1, TOM1, TOMM34, TONSL, TOP2B, TOP3B, TOPBP1, TP53I13, TP63, TPCN1, TPCN2, TPD52L2, TPGS2, TPM2, TPP2, TRA2A, TRAIP, TRAPPC12, TRAPPC6A, TREX1, TREX2, TRIM16, TRIM17, TRIM2, TRIM26, TRIM31, TRIM37, TRIM38, TRIM6-TRIM34, TRIM66, TRIO, TRIP10, TRIP12, TRMT1, TRMT10A, TRMT11, TRMT13, TRMT2A, TRMT61B, TRMU, TRNAU1AP, TRNT1, TROAP, TRPC1, TRPC4AP, TRPM7, TRPT1, TRRAP, TSC1, TSC22D4, TSEN15, TSEN2, TSLIG1, TSLIG2, TSNARE1, TSPO, TSPYL2, TSTD2, TTC13, TTC14, TTC31, TTC32, TTC9C, TTF2, TTL, TTLL3, TTLL5, TUBE1, TUBGCP3, TUBGCP4, TUBGCP6, TUFT1, TUT1, TVP23B, TVP23C, TWF1, TXNRD1, TYK2, TYW1, TYW5, TZMP1, U2AF1, U2AF1L4, U2AF2, UBAC2, UBE2D4, UBE2W, UBE3A, UBE3B, UBN1, UBOX5, UBR2, UBXN11, UCHL5, UCKL1, UCN, UHRF2, UNC13D, UPF3A, UPP1, UQCC2, UQCC6, URB2, URGCP, USO1, USP13, USP18, USP21, USP28, USP38, USP39, USP40, USP53, USP8, USP9X, USP9Y, UTY, UVSSA, VAMP1, VIRMA, VMP1, VPS13D, VPS37C, VPS50, VPS52, VPS8, VPS9D1, WARS1, WASF1, WASHC1, WASHC2C, WASHC3, WDR1, WDR20, WDR27, WDR31, WDR33, WDR35, WDR37, WDR4, WDR45, WDR46, WDR53, WDR54, WDR73, WDR75, WDR90, WHR1, WIZ, WNK1, WNT9A, WRAP73, WWC3, XBP1, XKR8, XRCC4, YAP1, YBEY, YIPF1, YJEFN3, YLPM1, YTHDC1, YY1AP1, ZBED11, ZBED3, ZBTB11, ZBTB21, ZBTB25, ZBTB40, ZBTB44, ZBTB48, ZBTB7B, ZC3H11A, ZC3H12A, ZC3H13, ZC3H7A, ZC3HAV1, ZCCHC2, ZCWPW1, ZDHHC13, ZDHHC17, ZDHHC2, ZDHHC20, ZDHHC21, ZDHHC23, ZDHHC3, ZDHHC7, ZDHHC8, ZER1, ZFAND1, ZFAND4, ZFAND5, ZFAND6, ZFC3H1, ZFHX3, ZFHX4, ZFP41, ZFP62, ZFP69B, ZFP90, ZFYVE26, ZFYVE27, ZHX1-C8orf76, ZKSCAN5, ZKSCAN8, ZMIZ2, ZMYM5, ZMYM6, ZNF100, ZNF101, ZNF133, ZNF138, ZNF140, ZNF146, ZNF177, ZNF185, ZNF189, ZNF19, ZNF195, ZNF20, ZNF207, ZNF219, ZNF226, ZNF251, ZNF260, ZNF263, ZNF264, ZNF266, ZNF268, ZNF276, ZNF280D, ZNF282, ZNF286A, ZNF296, ZNF311, ZNF317, ZNF322, ZNF326, ZNF33A, ZNF346, ZNF37A, ZNF384, ZNF419, ZNF425, ZNF430, ZNF436, ZNF446, ZNF45, ZNF468, ZNF496, ZNF512B, ZNF517, ZNF532, ZNF548, ZNF554, ZNF559, ZNF587, ZNF589, ZNF606, ZNF608, ZNF630, ZNF638, ZNF655, ZNF675, ZNF678, ZNF692, ZNF696, ZNF708, ZNF714, ZNF718, ZNF740, ZNF75D, ZNF76, ZNF765, ZNF783, ZNF785, ZNF789, ZNF83, ZNF841, ZNF862, ZNF875, ZNFX1, ZNG1A, ZNG1B, ZNG1E, ZSCAN16, ZSCAN21, ZSCAN22, ZSCAN30, ZSWIM4, ZSWIM7, ZSWIM8, ZSWIM9, ZUP1, ZWINT, ZXDC, ZZEF1, ZZZ3
Column: pgen.1006384.s024.xls-S5-Gene
Caption: in subclonal cells derived from the clonogenic assay colonies (see S14–S17 Figs, S4 and **S5**)  Differentially spliced events in HCC78 derivatives with or without a U2AF1 S34F mutation.Same as S1 Table, but for HCC78-derived cell clones.(XLS)  Click here for additional data file

Paper: PMC5077151 (part 1 of 3)
